Paper: PMC12574177
Gene lists read by software from the paper's tables and supplementary files (Rummagene). Names were converted to human gene symbols, whatever the organism studied; row order is not kept.

Column: 13020_2025_Article_1238.nxml-Table_1-Target
Genes (10): AKT1 BCL2 CTNNB1 EGFR ESR1 GAPDH IL6 PPARG SRC TNF
